Source: Rummagene, which extracts columns of genes from supplementary tables. Genes are given as human symbols even where the study used another organism, and not in the table's order.

Genes (8): C6, C2, C7, C5, C12orf57, C9, C4A, C3
Column: sj-docx-2-jpc-10.1177_21501319251315566.docx-2-2b

Paper: PMC11755537
